Paper: PMC9508558 (part 1 of 2)
Source: Rummagene, which extracts columns of genes from supplementary tables. Genes are given as human symbols even where the study used another organism, and not in the table's order.

Column: mmc1.xlsx-S2-Unnamed_2
Caption: Multimedia component 1
Genes (13): AACS, ABCB11, ABCC1, ABCD1, ACAA1, ACAA2, ADH4, APOD, CES1, CYP2A13, HACL1, LIPC, SLC25A14

Column: mmc1.xlsx-S2-Unnamed_3
Caption: Multimedia component 1
Genes (16): AASDH, ABCD1, ABCD2, ACAA1, ACAA2, ACAD10, ACOT1, ADH5, ADORA1, CES2, CYP2A7, ELOVL1, HAO1, LCN1, LPL, SLC25A27

Column: mmc1.xlsx-S2-Unnamed_4
Caption: Multimedia component 1
Genes (17): ABCB11, ABCD2, ABCD3, ACAA1, ACAD11, ACADL, ACOT2, ACOT4, ADH7, APOE, CES3, CYP2B6, ELOVL2, HACL2, LCN12, LIPA, UCP1

Column: mmc1.xlsx-S2-Unnamed_5
Caption: Multimedia component 1
Genes (18): ABCD1, ABCD3, ABCD4, ABHD1, ACAA2, ACADL, ACADM, ACOT4, ACOT6, CYP24A1, CYP2D6, DGAT1, ELOVL3, LCN15, NOTUM, PEX13, PNLIP, UCP2

Column: mmc1.xlsx-S2-Unnamed_6
Caption: Multimedia component 1
Genes (18): ABCD2, ABCD4, ABHD2, ACACA, ACADM, ACADS, ACE, ACOT7, ACOT8, CES5A, CYP2F1, CYP4F2, DGAT2, ELOVL4, LCN9, LIPG, PHYH, UCP3

Column: mmc1.xlsx-S2-Unnamed_7
Caption: Multimedia component 1
Genes (17): ABCD3, ABHD1, ABHD3, ACAA1, ACACB, ACADS, ACADSB, ACOX1, ACSL1, CES4A, CYP2J2, CYP4V2, ELOVL5, ENPP7, LIPE, SLC25A17, SLC27A1

Column: mmc1.xlsx-S2-Unnamed_8
Caption: Multimedia component 1
Genes (15): ABCD4, ABHD2, ACAA2, ACACA, ACAD10, ACADVL, ACOX3, ACSL3, CYP4A11, DECR2, ELOVL6, GOT1, PNPLA2, SLC27A2, SLC27A4

Column: mmc1.xlsx-S2-Unnamed_9
Caption: Multimedia component 1
Genes (14): ABHD1, ABHD3, ACACB, ACAD11, ACAT1, ACBD6, ACSL5, BAAT, CEL, CYP4A22, ECI2, ELOVL7, GPAM, SLC27A6

Column: mmc1.xlsx-S2-Unnamed_10
Caption: Multimedia component 1
Genes (13): ABHD12, ACAA1, ACAD10, ACADL, ACAT2, ACBD7, AKT1, CYP4B1, EHHADH, ELOVL2, HACD1, INS, LIPH

Column: mmc1.xlsx-S2-Unnamed_11
Caption: Multimedia component 1
Genes (13): ABHD2, ACAA2, ACAD11, ACADM, ACADVL, ACOT1, ACOX1, AKT2, CYP4F11, ELOVL5, HACD2, HSD17B4, MGLL

Column: mmc1.xlsx-S2-Unnamed_12
Caption: Multimedia component 1
Genes (14): ABHD3, ACACB, ACADL, ACADS, ACLY, ACOT11, ACOX3, ANXA1, CYP4F12, ELOVL6, HACD3, MLXIPL, MLYCD, PNLIPRP2

Column: mmc1.xlsx-S2-Unnamed_13
Caption: Multimedia component 1
Genes (13): ABHD5, ACAD10, ACADM, ACADVL, ACOT12, ACOT4, ACSL1, APOE, CYP4F2, FADS1, HACD4, LMF1, NR1H4

Column: mmc1.xlsx-S2-Unnamed_14
Caption: Multimedia component 1
Genes (13): ABHD6, ACAD11, ACADS, ACBD4, ACOT13, ACOT7, ACSL3, AVPR1B, CYP4F22, FADS2, LIPF, POLD1, TECR

Column: mmc1.xlsx-S2-Unnamed_15
Caption: Multimedia component 1
Genes (12): ABHD12, ACAA1, ACADL, ACADVL, ACBD5, ACOT2, ACSBG1, ACSL4, BDKRB2, CYP4F3, HACD1, PRKAA1

Column: mmc1.xlsx-S2-Unnamed_16
Caption: Multimedia component 1
Genes (12): ABHD2, ACAA2, ACADM, ACAT1, ACBD6, ACOT7, ACSBG2, ACSL5, CD36, CYP4F8, HACD2, PRKAA2

Column: mmc1.xlsx-S2-Unnamed_17
Caption: Multimedia component 1
Genes (11): ACACA, ACADS, ACAT2, ACBD7, ACOT9, ACSF3, ACSL6, CPT1A, DAGLB, HADHA, SIRT1

Column: mmc1.xlsx-S2-Unnamed_18
Caption: Multimedia component 1
Genes (11): ABHD6, ACACB, ACADVL, ACLY, ACOT8, ACSF2, ACSM1, ADH1A, CPT1B, HSD17B12, XBP1

Column: mmc1.xlsx-S2-Unnamed_19
Caption: Multimedia component 1
Genes (10): ACAD10, ACAT1, ACOT1, ACOX1, ACSM2A, ACSM3, ADH1B, CPT2, LIPI, PECR

Column: mmc1.xlsx-S2-Unnamed_20
Caption: Multimedia component 1
Genes (10): ACAD11, ACAT2, ACOT11, ACOX2, ACSM2B, ACSM6, ADH1C, CRABP1, DAGLA, SCD

Column: mmc1.xlsx-S2-Unnamed_21
Caption: Multimedia component 1
Genes (10): ABHD16A, ACAD9, ACOT12, ACOT8, ACOX3, ACSM3, ADH4, CRABP2, DBI, SCD5

Column: mmc1.xlsx-S2-Unnamed_22
Caption: Multimedia component 1
Genes (10): ACADL, ACOT13, ACOX1, ACOXL, ACSM4, ADH5, CROT, DECR1, PNLIPRP1, TECR

Column: mmc1.xlsx-S2-Unnamed_23
Caption: Multimedia component 1
Genes (10): ACADM, ACOT2, ACOX2, ACSM5, ADH6, ADIPOQ, CYP4A11, ECHS1, LIPN, YOD1

Column: mmc1.xlsx-S2-Unnamed_24
Caption: Multimedia component 1
Genes (9): ACADS, ACOT4, ACOX3, ACSM6, ADH7, AKT1, CYP4F2, ECI1, LMF2

Column: mmc1.xlsx-S2-Unnamed_25
Caption: Multimedia component 1
Genes (9): ACADSB, ACOT6, ACOXL, ACSS1, AKT2, ALDH1B1, DRD2, HADH, PNPLA3

Column: mmc1.xlsx-S2-Unnamed_26
Caption: Multimedia component 1
Genes (9): ACADVL, ACOT7, ADIPOQ, AKR1C3, ALDH1L2, ALDH2, DRD3, HADHA, PLB1

Column: mmc1.xlsx-S2-Unnamed_27
Caption: Multimedia component 1
Genes (9): ACAT1, ACOT8, ADTRP, ALDH3A2, ALOX12, AMACR, DRD4, HADHB, PNLIPRP3

Column: mmc1.xlsx-S2-Unnamed_28
Caption: Multimedia component 1
Genes (9): ACAT2, ACOT9, AIG1, ALDH7A1, ALOX12B, AUH, EDN1, LIPK, MCAT

Column: mmc1.xlsx-S2-Unnamed_29
Caption: Multimedia component 1
Genes (9): ACBD4, ACOX1, AKT1, ALDH9A1, ALOX15, BDH2, EPRS1, LIPM, MCEE

Column: mmc1.xlsx-S2-Unnamed_30
Caption: Multimedia component 1
Genes (9): ABHD4, ACBD5, ACOX2, AKT2, ALOX15B, CNR1, CPT1A, ERFE, MECR

Column: mmc1.xlsx-S2-Unnamed_31
Caption: Multimedia component 1
Genes (9): ACBD7, ACOX3, ALDH1L2, ALOX5, CPT1A, CPT1B, FABP1, LIPJ, MMAA

Column: mmc1.xlsx-S2-Unnamed_32
Caption: Multimedia component 1
Genes (9): ACLY, ACOXL, ALOXE3, AMACR, CPT1B, CPT1C, FABP12, MMUT, PLCG1

Column: mmc1.xlsx-S2-Unnamed_33
Caption: Multimedia component 1
Genes (9): ACOT1, ACSBG1, ANXA1, AUH, CPT1C, CPT2, FABP2, NDUFAB1, PLCE1

Column: mmc1.xlsx-S2-Unnamed_34
Caption: Multimedia component 1
Genes (9): ACOT11, ACSBG2, APOA1, BDH2, CPT2, CYP4A11, FABP3, PCCA, PLA1A

Column: mmc1.xlsx-S2-Unnamed_35
Caption: Multimedia component 1
Genes (9): ACOT12, ACSF2, APOA4, CEL, CRAT, CYP4A22, FABP4, PCCB, PLD2

Column: mmc1.xlsx-S2-Unnamed_36
Caption: Multimedia component 1
Genes (9): ACOT2, ACSF3, APOA5, CNR1, CROT, ECHS1, FABP5, PCTP, PRDX6

Column: mmc1.xlsx-S2-Unnamed_37
Caption: Multimedia component 1
Genes (8): ACOT4, ACSL1, APOC1, CPT1A, DECR1, ECI1, PNPLA1, THEM4

Column: mmc1.xlsx-S2-Unnamed_38
Caption: Multimedia component 1
Genes (9): ACOT6, ACSL3, APOC2, CPT1B, DDHD2, DECR2, ECI2, FABP6, THEM5

Column: mmc1.xlsx-S2-Unnamed_39
Caption: Multimedia component 1
Genes (8): ACOT7, ACSL4, APOC3, CPT1C, ECH1, EHHADH, FABP7, PLA2G10

Column: mmc1.xlsx-S2-Unnamed_40
Caption: Multimedia component 1
Genes (8): ACOT8, ACSL5, ASAH2, CPT2, ECHDC1, FABP9, GCDH, LYPLA1

Column: mmc1.xlsx-S2-Unnamed_41
Caption: Multimedia component 1
Genes (8): ACOX1, ACSL6, ASAH2B, CRAT, ECHDC2, FIS1, HADH, PNPLA4

Column: mmc1.xlsx-S2-Unnamed_42
Caption: Multimedia component 1
Genes (8): ACOX2, ACSM3, AVP, CLPS, CROT, ECHS1, GOT2, HADHA

Column: mmc1.xlsx-S2-Unnamed_43
Caption: Multimedia component 1
Genes (8): ACOX3, ACSM6, AVPR1A, DECR1, ECI1, HADHB, IL1A, LYPLAL1

Column: mmc1.xlsx-S2-Unnamed_44
Caption: Multimedia component 1
Genes (7): ACOXL, AKR1C3, BRCA1, DECR2, ECI2, IL1B, PAFAH2

Column: mmc1.xlsx-S2-Unnamed_45
Caption: Multimedia component 1
Genes (7): ACSBG1, ALDH3A2, CBR1, ECH1, EHHADH, IRS2, PNPLA5

Column: mmc1.xlsx-S2-Unnamed_46
Caption: Multimedia component 1
Genes (7): ABHD3, ACSBG2, ALOX12, CBR4, ECHDC1, ETFA, MAP2K6

Column: mmc1.xlsx-S2-Unnamed_47
Caption: Multimedia component 1
Genes (7): ACSF2, ALOX12B, CD74, CLPSL2, ECHDC2, ETFB, MFSD2A

Column: mmc1.xlsx-S2-Unnamed_48
Caption: Multimedia component 1
Genes (7): ACSF3, ALOX15, CEACAM1, CLPSL1, ECHS1, ETFBKMT, MIF

Column: mmc1.xlsx-S2-Unnamed_49
Caption: Multimedia component 1
Genes (6): ACSL1, ALOX15B, CYP1A1, ECI1, ETFDH, NMB

Column: mmc1.xlsx-S2-Unnamed_50
Caption: Multimedia component 1
Genes (6): ACSL3, ALOX5, CYP1A2, ECI2, FABP1, NMUR2

Column: mmc1.xlsx-S2-Unnamed_51
Caption: Multimedia component 1
Genes (6): ACSL4, ALOX5AP, CYP2C8, EHHADH, GCDH, NTSR1

Column: mmc1.xlsx-S2-Unnamed_52
Caption: Multimedia component 1
Genes (6): ACSL5, ALOXE3, CYP2C9, ETFA, HADH, OC90

Column: mmc1.xlsx-S2-Unnamed_53
Caption: Multimedia component 1
Genes (6): ACSL6, AMACR, CYP2D6, ETFB, HADHA, OXT

Column: mmc1.xlsx-S2-Unnamed_54
Caption: Multimedia component 1
Genes (6): ACSM1, AWAT1, CYP2E1, ETFBKMT, HADHB, P2RX4

Column: mmc1.xlsx-S2-Unnamed_55
Caption: Multimedia component 1
Genes (6): ACSM2A, CBR1, CYP3A4, ETFDH, HSD17B10, P2RX7

Column: mmc1.xlsx-S2-Unnamed_56
Caption: Multimedia component 1
Genes (6): ACSM2B, CBR4, CYP7A1, FAAH, HSD17B4, PLA2G10

Column: mmc1.xlsx-S2-Unnamed_57
Caption: Multimedia component 1
Genes (6): ACSM3, CPT1A, DAGLB, FABP1, IRS1, PLA2G12A

Column: mmc1.xlsx-S2-Unnamed_58
Caption: Multimedia component 1
Genes (6): ACSM4, CPT1B, DECR2, GCDH, IRS2, PLA2G12B

Column: mmc1.xlsx-S2-Unnamed_59
Caption: Multimedia component 1
Genes (6): ACSM5, CPT2, DEGS1, GLYATL2, IVD, PLA2G1B

Column: mmc1.xlsx-S2-Unnamed_60
Caption: Multimedia component 1
Genes (6): ACSM6, CRAT, EDN1, HACL1, LEP, PLA2G2A

Column: mmc1.xlsx-S2-Unnamed_61
Caption: Multimedia component 1
Genes (6): ACSS1, CROT, EDN2, HADH, LONP2, PLA2G2C

Column: mmc1.xlsx-S2-Unnamed_62
Caption: Multimedia component 1
Genes (6): ADH4, CYP1A1, EIF6, HADHA, MCAT, PLA2G2D

Column: mmc1.xlsx-S2-Unnamed_63
Caption: Multimedia component 1
Genes (6): ADH5, CYP1A2, ELOVL1, HADHB, MFSD2A, PLA2G2E

Column: mmc1.xlsx-S2-Unnamed_64
Caption: Multimedia component 1
Genes (6): ADH7, CYP1B1, ELOVL2, HAO1, MLYCD, PLA2G2F

Column: mmc1.xlsx-S2-Unnamed_65
Caption: Multimedia component 1
Genes (6): ADIPOQ, CYP2C19, ELOVL3, HSD17B10, MTLN, PLA2G3

Column: mmc1.xlsx-S2-Unnamed_66
Caption: Multimedia component 1
Genes (6): ADIPOR1, CYP2C8, ELOVL4, HSD17B4, PEX2, PLA2G4A

Column: mmc1.xlsx-S2-Unnamed_67
Caption: Multimedia component 1
Genes (6): ADIPOR2, CYP2C9, ELOVL5, HACL2, PEX5, PLA2G4F

Column: mmc1.xlsx-S2-Unnamed_68
Caption: Multimedia component 1
Genes (6): ADTRP, CYP2J2, ELOVL6, IRS1, PEX7, PLA2G5

Column: mmc1.xlsx-S2-Unnamed_69
Caption: Multimedia component 1
Genes (6): AIG1, CYP2U1, ELOVL7, IRS2, PLA2G6, PLIN5

Column: mmc1.xlsx-S2-Unnamed_70
Caption: Multimedia component 1
Genes (5): AKR1B1, CYP4A11, IVD, PLA2R1, PPARA

Column: mmc1.xlsx-S2-Unnamed_71
Caption: Multimedia component 1
Genes (6): AKR1C1, CYP4A22, ERLIN1, LEP, PLIN2, PPARD

Column: mmc1.xlsx-S2-Unnamed_72
Caption: Multimedia component 1
Genes (6): AKR1C2, CYP4B1, ERLIN2, LONP2, PMP2, SCP2

Column: mmc1.xlsx-S2-Unnamed_73
Caption: Multimedia component 1
Genes (6): AKR1C3, CYP4F11, FA2H, LPIN1, PNPLA8, SESN2

Column: mmc1.xlsx-S2-Unnamed_74
Caption: Multimedia component 1
Genes (6): AKR1C4, CYP4F2, FABP5, LPIN2, PPARA, SLC25A17

Column: mmc1.xlsx-S2-Unnamed_75
Caption: Multimedia component 1
Genes (6): AKT1, CYP4F22, FADS1, LPIN3, PPARD, SLC27A2

Column: mmc1.xlsx-S2-Unnamed_76
Caption: Multimedia component 1
Genes (6): AKT2, CYP4F3, FADS2, MCAT, PPARG, TWIST1

Column: mmc1.xlsx-S2-Unnamed_77
Caption: Multimedia component 1
Genes (5): ALDH1L2, CYP4F8, MCEE, PROCA1, TYSND1

Column: mmc1.xlsx-S2-Unnamed_78
Caption: Multimedia component 1
Genes (5): ALDH3A2, CYP8B1, FADS3, MFSD2A, PTGES

Column: mmc1.xlsx-S2-Unnamed_79
Caption: Multimedia component 1
Genes (5): ALKBH7, DBI, FADS6, MLYCD, RBP1

Column: mmc1.xlsx-S2-Unnamed_80
Caption: Multimedia component 1
Genes (5): ALOX12, DECR1, FASN, MTLN, RBP2

Column: mmc1.xlsx-S2-Unnamed_81
Caption: Multimedia component 1
Genes (5): ALOX12B, DECR2, GIP, NUDT19, RBP5

Column: mmc1.xlsx-S2-Unnamed_82
Caption: Multimedia component 1
Genes (5): ALOX15, DPEP1, GPX4, NUDT7, RBP7

Column: mmc1.xlsx-S2-Unnamed_83
Caption: Multimedia component 1
Genes (5): ALOX15B, DPEP2, GSTM1, NUDT8, RPS6KB1

Column: mmc1.xlsx-S2-Unnamed_84
Caption: Multimedia component 1
Genes (5): ALOX5, DPEP3, GSTM2, PCCA, SLC22A9

Column: mmc1.xlsx-S2-Unnamed_85
Caption: Multimedia component 1
Genes (5): ALOX5AP, ECHS1, GSTM4, PCCB, SLC25A17

Column: mmc1.xlsx-S2-Unnamed_86
Caption: Multimedia component 1
Genes (5): ALOXE3, ECI1, GSTP1, PCK1, SLC25A20

Column: mmc1.xlsx-S2-Unnamed_87
Caption: Multimedia component 1
Genes (5): AMACR, ECI2, HACD1, PCK2, SLC27A1

Column: mmc1.xlsx-S2-Unnamed_88
Caption: Multimedia component 1
Genes (5): ANGPTL3, EHHADH, HACD2, PEX13, SLC27A2

Column: mmc1.xlsx-S2-Unnamed_89
Caption: Multimedia component 1
Genes (5): ANXA1, ELOVL1, HACD3, PEX2, SLC27A3

Column: mmc1.xlsx-S2-Unnamed_90
Caption: Multimedia component 1
Genes (5): AOAH, ELOVL2, HACD4, PEX5, SLC27A4

Column: mmc1.xlsx-S2-Unnamed_91
Caption: Multimedia component 1
Genes (5): APOA1, ELOVL3, HPGDS, PEX7, SLC27A5

Column: mmc1.xlsx-S2-Unnamed_92
Caption: Multimedia component 1
Genes (5): APOA4, ELOVL4, HSD17B12, PHYH, SLC27A6

Column: mmc1.xlsx-S2-Unnamed_93
Caption: Multimedia component 1
Genes (5): APOA5, ELOVL5, HSD17B8, PLA2G15, SLC2A1

Column: mmc1.xlsx-S2-Unnamed_94
Caption: Multimedia component 1
Genes (5): APOC1, ELOVL6, IL1B, PLIN5, SLC5A8

Column: mmc1.xlsx-S2-Unnamed_95
Caption: Multimedia component 1
Genes (5): APOC2, ELOVL7, INSIG1, PPARA, SPX

Column: mmc1.xlsx-S2-Unnamed_96
Caption: Multimedia component 1
Genes (5): APOC3, EPHX2, INSIG2, PPARD, SSTR4

Column: mmc1.xlsx-S2-Unnamed_97
Caption: Multimedia component 1
Genes (5): APPL2, FAAH, LIAS, SCP2, SYK

Column: mmc1.xlsx-S2-Unnamed_98
Caption: Multimedia component 1
Genes (5): ASAH1, FAAH2, LIPC, SESN2, THBS1

Column: mmc1.xlsx-S2-Unnamed_99
Caption: Multimedia component 1
Genes (5): ASAH2, FADS1, LIPG, SLC25A17, TNFRSF11A

Column: mmc1.xlsx-S2-Unnamed_100
Caption: Multimedia component 1
Genes (5): ASAH2B, FADS2, LIPH, SLC27A2, TNFSF11

Column: mmc1.xlsx-S3-Supplementary_Table_3_The_mRNA_expression_alterations_of_fatty_acid_metabolism_genes_between_OSCC_and_normal_tissues_from_TCGA_HNSC_cohort_determined_using_RNA_sequncing; mmc1.xlsx-S4-Supplementary_Table_4_The_mRNA_expression_alterations_of_fatty_acid_metabolism_genes_between_RM-_and_nonRM-_OSCC_tissues_from_TCGA_HNSC_cohort_determined_using_RNA_sequncing
Caption: Multimedia component 1
Genes (503): AACS, AASDH, ABCB11, ABCC1, ABCD1, ABCD2, ABCD3, ABCD4, ABHD1, ABHD12, ABHD16A, ABHD2, ABHD3, ABHD4, ABHD5, ABHD6, ACAA1, ACAA2, ACACA, ACACB, ACAD10, ACAD11, ACAD9, ACADL, ACADM, ACADS, ACADSB, ACADVL, ACAT1, ACAT2, ACBD4, ACBD5, ACBD7, ACE, ACLY, ACOT1, ACOT11, ACOT12, ACOT13, ACOT2, ACOT4, ACOT6, ACOT7, ACOT8, ACOT9, ACOX1, ACOX2, ACOX3, ACOXL, ACSBG1, ACSBG2, ACSF2, ACSF3, ACSL1, ACSL3, ACSL4, ACSL5, ACSL6, ACSM1, ACSM2A, ACSM2B, ACSM3, ACSM4, ACSM5, ACSM6, ACSS1, ADH1A, ADH1B, ADH1C, ADH4, ADH5, ADH6, ADH7, ADIPOQ, ADIPOR1, ADIPOR2, ADORA1, ADTRP, AIG1, AKR1B1, AKR1C1, AKR1C2, AKR1C3, AKR1C4, AKT1, AKT2, ALDH1B1, ALDH1L2, ALDH2, ALDH3A2, ALDH7A1, ALDH9A1, ALKBH7, ALOX12, ALOX12B, ALOX15, ALOX15B, ALOX5, ALOX5AP, ALOXE3, AMACR, ANGPTL3, ANXA1, AOAH, APOA1, APOA4, APOA5, APOC1, APOC2, APOC3, APOD, APOE, APPL2, ASAH1, ASAH2, ASAH2B, ATP6V1B1, AUH, AVP, AVPR1A, AVPR1B, AWAT1, BAAT, BDH2, BDKRB2, BRCA1, C3, CAV1, CBR1, CBR4, CD36, CD74, CEACAM1, CEL, CES1, CES2, CES3, CES4A, CES5A, CLPS, CLPSL1, CLPSL2, CNR1, CPT1A, CPT1B, CPT1C, CPT2, CRABP1, CRABP2, CRAT, CROT, CRYL1, CYGB, CYP1A1, CYP1A2, CYP1B1, CYP24A1, CYP2A13, CYP2A6, CYP2A7, CYP2B6, CYP2C18, CYP2C19, CYP2C8, CYP2C9, CYP2D6, CYP2E1, CYP2F1, CYP2J2, CYP2S1, CYP2U1, CYP3A4, CYP4A11, CYP4A22, CYP4B1, CYP4F11, CYP4F12, CYP4F2, CYP4F22, CYP4F3, CYP4F8, CYP4V2, CYP4Z1, CYP7A1, CYP8B1, DAGLA, DAGLB, DBI, DDHD2, DECR1, DECR2, DEGS1, DGAT1, DGAT2, DPEP1, DPEP2, DPEP3, DRD2, DRD3, DRD4, ECH1, ECHDC1, ECHDC2, ECHDC3, ECHS1, ECI1, ECI2, EDN1, EDN2, EHHADH, EIF6, ELOVL1, ELOVL2, ELOVL3, ELOVL4, ELOVL5, ELOVL6, ELOVL7, ENPP7, EPHX1, EPHX2, ERLIN1, ERLIN2, ETFA, ETFB, ETFDH, FA2H, FAAH, FAAH2, FABP1, FABP12, FABP2, FABP3, FABP4, FABP5, FABP6, FABP7, FABP9, FADS1, FADS2, FADS3, FADS6, FASN, FIS1, GCDH, GGT1, GGT5, GHSR, GIP, GLYATL2, GNPAT, GOT1, GOT2, GPAM, GPAT2, GPX1, GPX2, GPX4, GSTA1, GSTM1, GSTM2, GSTM4, GSTP1, HACL1, HACL2, HADH, HADHA, HADHB, HAO1, HAO2, HPGD, HPGDS, HSD17B10, HSD17B12, HSD17B3, HSD17B4, HSD17B8, IL1A, IL1B, INS, INSIG1, INSIG2, IRS1, IRS2, IVD, LCN1, LCN12, LCN15, LCN9, LEP, LIAS, LIPA, LIPC, LIPE, LIPF, LIPG, LIPH, LIPI, LIPJ, LIPK, LIPM, LIPN, LMF1, LMF2, LONP2, LPGAT1, LPIN1, LPIN2, LPIN3, LPL, LTA4H, LTC4S, LYPLA1, LYPLA2, LYPLAL1, MAP2K6, MAPK14, MAPKAPK2, MBLAC2, MCAT, MCEE, MECR, MFSD2A, MGLL, MID1IP1, MIF, MLXIPL, MLYCD, MMAA, MORC2, MSMO1, NAAA, NCOR1, NDUFAB1, NMB, NMUR2, NOTUM, NR1H2, NR1H3, NR1H4, NR4A3, NTSR1, NUDT19, NUDT7, NUDT8, OC90, OLAH, OXSM, OXT, P2RX4, P2RX7, PAFAH2, PAM, PANK2, PCCA, PCCB, PCK1, PCK2, PCTP, PDK1, PDK2, PDK3, PDK4, PECR, PER2, PEX13, PEX2, PEX5, PEX7, PHYH, PIBF1, PLA1A, PLA2G10, PLA2G12A, PLA2G12B, PLA2G15, PLA2G1B, PLA2G2A, PLA2G2C, PLA2G2D, PLA2G2E, PLA2G2F, PLA2G3, PLA2G4A, PLA2G4B, PLA2G4C, PLA2G4D, PLA2G4F, PLA2G5, PLA2G6, PLA2R1, PLAA, PLB1, PLCE1, PLCG1, PLD2, PLIN2, PLIN5, PLP1, PM20D1, PMP2, PNLIP, PNLIPRP1, PNLIPRP3, PNPLA1, PNPLA2, PNPLA3, PNPLA4, PNPLA5, PNPLA8, POLD1, PON1, PON2, PON3, POR, PPARA, PPARD, PPARG, PPARGC1A, PPT1, PPT2, PRDX6, PRKAA1, PRKAA2, PRKAB1, PRKAB2, PRKAG1, PRKAG2, PRKAG3, PRKAR2B, PROCA1, PTGDS, PTGES, PTGES2, PTGES3, PTGIS, PTGR1, PTGR2, PTGR3, PTGS1, PTGS2, QKI, RBP1, RBP2, RBP5, RBP7, RGN, RPS6KB1, RXRA, SCAP, SCD, SCD5, SCP2, SESN2, SGPL1, SIRT1, SIRT4, SLC22A13, SLC22A5, SLC22A9, SLC25A1, SLC25A14, SLC25A17, SLC25A20, SLC25A27, SLC27A1, SLC27A2, SLC27A3, SLC27A4, SLC27A5, SLC27A6, SLC2A1, SLC45A3, SLC5A8, SNCA, SOX9, SPX, SREBF1, SSTR4, SYK, TBXAS1, TECR, TECRL, TH, THBS1, THEM4, THEM5, THNSL2, THRSP, TNFRSF11A, TNFRSF1A, TNFSF11, TNXB, TRIB3, TWIST1, TYRP1, TYSND1, UCP1, UCP2, UCP3, UGT1A8, WDTC1, YOD1
